Paper: PMC3022783
Gene lists read by software from the paper's tables and supplementary files (Rummagene). Names were converted to human gene symbols, whatever the organism studied; row order is not kept.

Column: 1471-2199-11-103.nxml--Unnamed_0
Caption: converted to relative levels of expression using the method described by Livak and Schmittgen [**2**]  Ranking of chromosomal reference genes based on geNorm, Normfinder and BestKeeper analyses18SActBAtp5BB2MCyc1Eif4A2GAPDHRPL13ASDHATOP1YWHAZ
Genes (6): B2M, GAPDH, RPL13A, SDHA, TOP1, YWHAZ
